Paper: PMC5826295
Gene lists read by software from the paper's tables and supplementary files (Rummagene). Names were converted to human gene symbols, whatever the organism studied; row order is not kept.

Column: ott-11-919.nxml--Gene
Caption: from published articles, which are regarded as Set D, 12 are predicted as pathogenic (**Table 2**)  The screened SNV panel of published dataTNFRSF11BOTX2FGFR1BRCA1WDHD1DNAH17TGM4RNF43UNC5DGREB1SOS1MLH1
Genes (12): TNFRSF11B, UNC5D, BRCA1, WDHD1, TGM4, RNF43, DNAH17, MLH1, FGFR1, SOS1, OTX2, GREB1
